Paper: PMC12790726 (part 2 of 5)
Gene lists read by software from the paper's tables and supplementary files (Rummagene). Names were converted to human gene symbols, whatever the organism studied; row order is not kept.

Column: mmc5.xlsx-Sheet1-Table_S5_TSC_clusters_10-12_key_markers_related_to_Figure_3
Genes (1928): CTDSPL2, NR2C2AP, APBB1IP, GNE, TTLL3, GSTM3, CCDC144A, GOLPH3, SIGLEC6, SPRED2, SLC49A4, TUSC1, NEDD4, PUM1, LTBR, PRMT3, GPR78, POP4, LDHA, QTRT1, POMT2, GM2A, PLIN4, C6orf120, WASF2, GAMT, OR8B3, LRRC1, ITGA5, RPS8, RIOX2, TNNT3, SMIM8, RILPL1, MET, ZNF662, DENND2A, HELZ, SIM2, GOLGA1, VHL, XRCC3, TNNI2, GSS, INF2, MGAT4A, LGALS3, PPARG, MYOF, ZNF248, ZNF680, P2RY13, ADAM8, OVGP1, DRC8, OR8D1, PRR3, NET1, KIAA1549, APOBR, ASB18, FNDC3B, BCL2L13, ETFA, CCNYL1, RPS6KA4, CARD14, NUBPL, AP5B1, STAG3, SSPN, PFDN5, IL17D, H3C3, PUS7L, TMED8, TMC3, TBC1D9, FAM156A, ATG16L2, RNH1, EPS8, WDR70, PHPT1, LYST, TSKS, AGPAT3, HS3ST3B1, SHMT1, MYO19, SMYD2, CMPK1, SULT1B1, ENDOD1, PACSIN3, BABAM2, MYO7A, ANKRD6, RAD23A, FOXD2, ASCL2, TNRC18, ZNF257, TPTE, ERVMER34-1, ANKRD65, ARFGEF2, LRRC61, TMEM138, C2orf72, GNA12, COL16A1, RXRA, FCHSD2, H2AJ, DPF3, CXCR6, TCEA3, B3GNT3, CYREN, ZNF790, TBC1D8, SGF29, GCM1, MCTP2, SLC5A3, OR8G1, DLG5, ITGA1, AXIN2, MRTFB, CAPS, RBFOX2, RNF217, RIGI, GBP1, COA7, C7orf33, NAAA, EXTL2, GREB1L, UCHL3, TTLL10, BBX, TBC1D2B, IQCE, ERO1B, DLX5, TRIM24, ENAH, MKRN2OS, HACD2, GPR171, TRIM5, SIGLEC14, PYROXD1, PTBP3, BEX4, FAM78A, MYEOV, SGPP1, DNAI1, IGIP, BAD, RBMS2, PAPOLA, ELF5, C15orf61, CATSPER2, IL27, CEP20, WNT4, CTXND2, EVI5L, EFNA1, TFDP1, KCNQ1, PTPRM, NT5C3A, CCKBR, TFEB, ALAD, TAF1D, CCDC169, ZXDC, HLA-E, ADGRG3, MMP19, GLE1, CRYBG1, UBXN8, EML5, ECH1, GCFC2, CARD18, SEPTIN12, CBLC, DOCK9, NINJ1, RIPK4, TRPC4AP, OR8G5, XRRA1, SRR, R3HDM2, CALHM2, DMXL2, TMEM209, PLEKHF1, MNAT1, USP40, PHC2, POU4F1, ZNF736, CSF3R, SUSD1, SLC44A2, ADAMTSL4, ZNF440, RPL23A, SNRPE, MYBPC2, CAMK2G, FYB1, FAM219A, R3HDM4, CFAP57, GMDS, CLEC2D, TPCN2, PRMT7, OSTF1, PTPRU, CBR1, MGLL, ARHGAP17, UNC93B1, ELMO1, AIF1L, PALM3, TP63, IQCJ-SCHIP1, CEBPD, RHOU, ELP3, ATP6V1C2, NEK6, TUBGCP4, B3GNT5, ATG10, KANTR, COPG2, MVP, GON7, USP53, TTI1, DENND4A, OR10D3, USP25, AP1S1, CEP68, SLC25A10, LIPI, RTN4IP1, CHPT1, PAGE4, PEF1, EEF1AKMT4, AGFG1, PPP1R27, ZBTB25, MLH3, TMEM154, TMC1, CDC42EP4, BLOC1S4, ERRFI1, SLC25A26, BRMS1L, TIPIN, AFTPH, TRMT11, KMT5C, CFAP44, KIFC3, TMEM266, CHRNA5, SAMTOR, NUP155, SNUPN, GAB2, NFATC3, GSE1, RBM47, UBAC2, SPRYD7, MICALL1, EXOC6B, DCPS, STRA8, SLC35D1, OSR2, TMED10, AHR, GLOD4, NHS, ERBB3, GPC1, DENND4C, ACSL4, IDH2, CDC50B, LRCH1, SFXN4, LRRC58, SMC5, B4GALT3, DGKD, CD47, CNOT4, C1orf159, CEP57L1, PEAK1, VDAC1, RSRC1, SLC35A3, CDCA4, MRGBP, GPD1L, CLEC12A, ZRANB3, B3GALT6, KYAT3, NRG4, SOCS6, WDR91, TRIM4, COBL, MRGPRX1, SYT17, TIMD4, TAF3, IFI6, STK24, PLEKHG4B, SHCBP1, LMO4, JDP2, CYB5R1, FAH, MAP3K1, SNX12, TMEM63A, TEAD3, OSGEP, BCOR, ANKH, NR2F2, OR5P2, CMTM3, DAP3, UHRF2, NFKB1, PEG10, PICALM, ZBTB40, CACYBP, PKP3, TMEM139, CCDC126, JSRP1, CAPN12, HIBADH, LAMB1, CEP295, ATG7, EFHD2, RAB31, NFRKB, TTC13, PPP3CC, CDH23, MTHFD1L, NGDN, RNF157, TTLL5, PYGL, CDK17, IFT74, MED12L, SEMA4C, PUS7, FOXJ3, POMT1, ALDH5A1, TTC7B, TRIM6, CDH1, ADGRG1, EMG1, PIEZO1, RERG, FMR1, NIN, SERPINB1, GRAMD4, BRI3BP, CDH5, PHLDA2, LAMP2, ZFHX3, PPA1, CCDC51, RYR3, WDR18, CCDC47, ZNF670, SPIDR, RCOR1, CTNNB1, ADGRA3, MT-ATP8, XAGE3, USHBP1, NUP62, MAPK14, PYURF, PISD, MT-CYB, SLC12A9, TGM1, MT-ND1, CERCAM, TALDO1, ZNF385A, M1AP, DSEL, PPIP5K1, ZNF816-ZNF321P, B4GALT1, CCL28, RPL32, TFDP2, KCTD20, NRIP1, MYOCOS, LGR5, CYSTM1, ECHS1, CEP250, SLC41A2, TMC5, MON2, SMPD4, NBPF15, FAM81A, RPS16, KCNK2, AK7, INO80, KCNJ15, TAC4, PPA2, TMEM247, MIDEAS, NABP1, DLX3, ATR, MYCBP2, HIP1, INVS, MFSD8, PLEKHF2, ATXN3, PTPN1, GPC5, ADAMTS1, CPAMD8, POR, GNAI1, RASGEF1C, TRIML1, LIMS1, SLC39A9, MS4A15, NMI, GRB2, TRIM67, TRHDE, JADE3, PIK3CB, PIGN, MZT2B, FRK, UFL1, ZNF540, ZNF341, SOX13, STEAP1B, RNF43, ANGPT1, C1orf105, TTC39A, MT-CO1, DCBLD1, POLH, CCND1, NUP153, LRPAP1, AAK1, VCF1, NEMF, KIAA1217, LRP1, SHISA5, SETD3, APOL6, ST8SIA4, P2RX4, HTATSF1, SDF4, SLC25A37, PUDP, SUMF1, CISD3, TBL1X, LMO7, MRPL24, MIGA1, ADIRF, LARGE2, ARPC5, XPR1, IFFO2, RBFA, SLC45A4, SYNJ1, GAS6, PARVA, ARL5C, FRRS1, GPR18, NAV1, TBC1D4, GK5, RALGAPA1, IL1R1, SH2B2, NPFFR2, MYO1B, DEF6, RNF144B, SUOX, HEPHL1, ARL17A, CEBPA, NF1, NUP85, ATG14, PARD6B, VAV3, KRT24, CDC14B, TRAF3, ADAP2, BEAN1, OR56A3, DENND1A, TTC23L, CLIC3, ABCA12, PLCL2, AKR1B1, CTSF, SOHLH2, LIN9, MYL11, TSPAN9, GPR157, STRIP2, PEG3, EEF1AKMT1, PXDC1, CCBE1, ICAM4, FES, PMVK, RILPL2, GFER, TET2, HIVEP3, FBXL4, ZNF823, ATP6V1B2, JAM3, ZNF728, ARHGAP11B, PALLD, YDJC, PLEKHA6, P2RY12, ZNF850, MRPL45, DFFA, SIL1, WDR4, DSP, QRSL1, EZH1, NLRP14, GALT, DLST, PCGF6, VAX2, ZIM2, FAM178B, NFE2L3, RBM22, ESRRG, TNFAIP8, ESR2, REEP6, ITIH5, RACGAP1, DNMT1, IRF6, EXO1, TCAF1, CD274, ANP32B, MAPKBP1, NECTIN1, ITPKA, ZNF235, TTC3, SYNPO, SLC31A2, TIMP4, CTSH, ZNF528, THEM4, RPL29, MYO9A, WNT7B, SPINT1, ZNF155, ZNF667, SPPL2A, SUCNR1, ATP13A3, ST6GALNAC2, BAHCC1, CCNH, DLX4, OR52E5, HP1BP3, TRIO, JPT2, CDKN1C, RPL9, NT5DC3, SNX2, CCSAP, LIPH, GOLM2, SKAP2, ARRB1, PERP, NMNAT1, PABPC4, MST1, TLE6, MED28, RPL18, SLC35D2, ST8SIA1, PTPN18, PGAP1, ZNF208, PAK2, CCND3, TBX18, PALS1, KRABD1, SLC20A2, ZNF835, TMEM243, PLXND1, C2orf68, KANK4, RPS29, SRM, TMEM131, PTPN3, SLC35B4, SLC35E3, WDFY3, RAB7B, C19orf12, SKP2, LHX4, ARHGAP29, P4HA3, DCXR, VGLL3, PRPSAP1, BRCC3, ZSCAN1, B2M, SND1, CDKN2A, GALK2, DLL4, CELSR1, PHKA2, LCP1, ACAA1, CRADD, TFRC, PARP8, C1orf21, INTS7, CALM1, KCNN4, CLDN23, ZFP57, ENO4, FBXO22, MXRA8, DACT3, KLHL29, SNX27, PDIA5, TAB3, DOCK8, TMEM38B, RP2, SLC16A3, ZNF726, EPHB4, GOLGA4, RPL7A, NUP37, CNOT11, MGAT3, CAV2, NEURL3, ARL15, ACTR3C, ABCD1, GARIN5A, NCF4, TM7SF3, RNF215, DIMT1, ZC3HAV1L, IMPDH2, ANKMY1, DENND1B, BAZ1A, LMBRD2, MTCP1, PRRT1B, SLC29A3, NOTUM, RAD51B, PPP2R3A, EXOC4, CATSPERB, TSPAN8, ERGIC3, TC2N, PSPC1, H3C8, CERS5, BLTP3B, RBM11, C9orf40, BANP, MTERF1, IL36RN, TTC27, PTPN14, SAYSD1, FBXL3, SAA2, NDFIP2, ICA1L, CTDSPL, RNF169, LRTM3, TAP1, NSD3, GIGYF2, PFKL, IKZF4, FOXC1, CCDC57, RNF213, ADGRG5, ELF1, TRIM29, FMN1, RIN2, NCALD, SORT1, TFAP2A, PIGB, SMUG1, SEC14L4, WDR89, NMNAT2, ZXDA, NUDT8, ZNF98, TXN2, PFKFB4, GRHL3, DNAH14, INAVA, ARID2, ACP5, RPS2, SPON2, MRPS27, OR8A1, NR1H3, WRNIP1, NPAT, NAA11, QNG1, GRHL1, MTG2, EFCAB11, MMP14, UGGT2, RFX2, DCAF4L2, FAM194C, RGL1, PGC, STX12, DIPK1A, UVRAG, UHMK1, HLCS, ENO1, NSMCE1, C2CD2, ZNRF3, CHRNB1, C5orf63, GPHN, ZNG1F, VPS50, RNF135, TMEM41A, SLC10A7, MTX1, KCNK5, ZNF99, NCOA7, TMEM191C, COX7B2, RAD23B, MECR, VKORC1L1, RPL6, ZNF789, POLE3, PI4KA, CCDC146, CENATAC, PKIB, CDC42EP1, CCDC88C, LARP1B, H2BC3, SNRNP35, USE1, MPHOSPH8, QTGAL, RAPGEF1, MTF1, C12orf43, COL9A3, ACKR2, ATMIN, DYM, BZW2, BRD4, CBX8, PCLAF, MT1A, RBL1, MYO18A, TINAGL1, NADK2, SEPHS2, ODF2L, STX6, MSX2, TACC1, CEBPZOS, CYB561, FNIP2, TBC1D5, LRRC39, CILK1, CMYA5, SHOX2, CSTA, XYLB, PROSER2, ARID4A, DEPDC4, CREM, SLC19A3, SLC7A2, PPME1, LRG1, EIF4B, FBXL18, RNF144A, TAF1B, HOXC6, EPS15L1, TUBGCP3, MAST2, LNX1, NEDD9, ANO6, ECHDC3, DCST2, HIP1R, SLC9A7, CBL, CAPN6, E2F6, ZNF471, ZNF37A, GPX4, ZNF285, TOMM20, ATF7IP2, ALDH3B2, SPMIP9, FAT2, HHEX, MAGEA8, KIAA0232, PAXX, ABHD11, TMEM272, KSR1, PPP1R36, NRP1, MT-ND5, ATP6V1E1, HACE1, RADX, HIC2, FAM120B, AEBP2, RNF19A, ENO3, ZNF808, ZNF570, SCAPER, PROCR, COL4A2, DDB1, SMG7, PROM2, MT-CO2, STK3, CRTC3, AKR7A2, SRGAP1, WNT11, CDC27, GPATCH2, SLC35D4, SYT7, ACP6, HEG1, NR1I3, SYT16, PIDD1, IRF8, METTL6, GTF2H1, PITPNM2, POP1, MSL2, KIAA1328, ICOSLG, NUP205, S1PR2, AFAP1L1, TSEN2, FAIM, STARD13, RAC3, DNM2, RBBP7, DYNC2I2, MAN2A1, C2, IFI30, E2F2, SYT8, FAM120AOS, WNT7A, CTH, OMG, BRDT, ZNF567, CHST14, POLR3B, ENTPD2, FZD10, EED, USP49, NOP58, MATCAP2, DNA2, UCHL5, NPAS2, MCCC2, CDK7, TRIT1, RNF128, RUFY3, ZBTB10, CFAP74, ISM2, MRPL4, MYL5, WDR3, MAPK3, KAT6A, DDX59, RASGRP2, ASIC1, PRSS22, CLDN19, PPCS, DPRX, GPR32, ZNF76, LY6E, CD2AP, SPEN, SLC13A3, PER2, SPINT2, CEMIP2, SAP130, H2AC14, FHL2, REV1, ANPEP, RTKN2, BKGD, TOE1, GNPNAT1, ETV5, PXMP4, PHKB, TMEM168, CHML, SNX13, PLD6, PRKCH, NFAT5, KCNC3, PRRC2B, SLC5A5, DSC2, SCART1, ICAM5, CCNB1, MBNL2, ABCG2, PRSS16, CLDN4, SNX10, TRMT112, IGF2BP3, RIOK1, LSM3, MED4, OPN3, PRXL2C, STARD10, APOOL, METTL15, VSTM5, MAP4K5, ZNF33B, MYO10, SNX14, ANXA7, TRAK1, NUSAP1, GATB, PBK, MDFI, TUFT1, RPS3, RGPD1, NCK2, KRT23, PPM1H, TMBIM4, CCDC85C, ERI1, PRPF19, ABCC9, LIMA1, CORIN, FUT6, PNP, SLC22A31, CSF2RA, PNPLA4, XAGE2, PLAU, ADK, CMKLR2, VPS13B, LRRK1, ARHGAP45, SLC36A3, AADACL2, KAT14, CTBS, SEPTIN9, SP140L, ZBTB7C, HSPA2, CTNNAL1, TCHH, CTU1, PPP1R21, CDCA7, LDAH, USP27X, ICAM1, PTER, GRAMD2A, DUSP5, TEX52, FBF1, OGFR, BCL6, DCAF5, SDCCAG8, TPD52L1, ZNF750, WDR43, TUBA8, ARNT, AGO1, SLC60A2, CHRNE, C19orf44, ZNF320, CLN3, EVL, EVA1B, CYRIB, ATRIP, FSAF1, PCDHGB5, TRIM66, TDRP, NEK5, TIMM9, GPSM2, REEP3, VGLL4, DCP1A, TUT4, ZNG1B, TAF5L, RNF19B, KRT7, CKLF, CCDC28A, MAP7D3, SYCP2L, RUNX1, DRAM1, FAM120A, CMTM8, RIT2, MT-ND3, GRK3, VRK1, GLDC, OR52E4, ZNF786, ACAT1, SMAGP, TLE2, SIRPA, TMEM132A, IMPA2, KLF8, SUGCT, CELA1, RPL11, TET3, NENF, PURA, ZNF492, CPNE8, SERTAD4, DLX6, ST7, ARHGAP23, TAFA2, MAPT, CHEK2, CSAD, KMT5A, ANKRD13C, VMA21, PPP2R5C, ZYG11B, SLC5A11, RBBP8NL, TANC2, CAB39L, PPM1F, MSI2, NR2F6, PIP5K1A, CAMKK2, MRPL36, NAA25, BHLHE41, ZNF799, FARSB, CPOX, BCAT2, VSIR, SYNGR1, PDS5B, BAG5, ZNF566, MAGEA12, ITGA6, CDKAL1, ASAP3, IQANK1, ASS1, TRABD2A, SNTB2, ST8SIA6, IGF2, CDKN2C, GSR, CLDN3, LIN28B, ANTKMT, ALDH7A1, ZNF697, SPACA9, ZDHHC17, ERLIN1, GINM1, SCUBE3, PDGFA, TARBP1, STC2, MR1, SGCE, JAG2, BORCS7, SLC8A3, CCNE1, SLC29A1, TRMT10A, CDC42, SAC3D1, UBE2E2, TRIAP1, CYP8B1, CAMSAP2, CEP128, SPATA22, SIK3, EIF3D, SHTN1, AKR1B15, SLC44A5, AHSA1, TSC22D1, GSDME, LYRM2, PHYH, RPS6, ZNF229, PSAP, WHAMM, LMNB1, PANX3, RASSF8, SLC41A3, MT-ND6, IMP4, TOR1AIP2, TBK1, APC2, SLC30A5, ZHX3, SLC18B1, SLC25A13, SVOPL, THAP3, ECM1, KRT86, PEDS1, FIGNL2, RGN, RPS18, ANKMY2, LIFR, FAM184A, NRDE2, STS, ZFAT, CRISPLD2, SPAG17, NOL8, NPIPB2, RABEPK, SLC27A2, HSPB9, TMEM254, SLC50A1, IQGAP1, SASH1, SLC25A40, PUM2, ZNF723, NUDCD3, FUT8, MPP1, VWA1, SMCHD1, GAB1, EXD2, BRWD1, COG6, FBXO9, MINK1, SLC39A4, CMTM2, CSTB, FAF1, ANXA11, ROR2, SPTLC3, PDE4DIP, CDS1, PPM1L, ITPRIPL2, RPL26, ZNF593, CFD, MBTPS2, ZNF716, MED21, HCLS1, DOCK1, METAP1D, DSC3, ARHGAP27, DCAF4, TRPM7, TRAPPC2, SLC7A6, VGLL1, ZNF267, MTMR7, CEP41, GTF2B, CLU, NFX1, ARHGAP21, FOXO4, NUP160, EPHB3, UPF1, AK2, HSPBAP1, IARS2, POLK, DNAJA3, DDHD2, SPINK4, ZNF839, GTPBP10, ZDHHC14, PAK6, USP15, MT-ND4L, BARX2, NUP58, ATP1A4, PAPLN, GPAM, FERMT1, GABRR2, PSEN1, GBP2, PHF20, KNL1, RPL5, MED12, H2AC12, LSM14A, ATIC, NXPH4, SERTAD2, TMEM109, PAX8, PCSK6, MYCBPAP, FLVCR2, DAG1, LGALS9, NSFL1C, H2AC16, CCDC125, TNFRSF21, NDUFAF6, KCNK4, HGSNAT, RAB40B, MLLT1, ZNG1E, DCAF10, ARID3A, GABRE, FOXD1, POLE, TMED5, MGAT4C, TRIM56, ATP11B, MAP3K8, IL38, FCHO2, GTF2H3, DNAJC6, PLTP, PDGFB, TENT4A, MARVELD2, UBE2G1, ZNF829, RASSF6, STAU1, GATA2, SMARCA2, SPAG1, CRYBA2, CLEC1A, BRF1, BMP7, ZNF888, GNG12, PLBD1, IQCB1, BAHD1, HRCT1, XYLT1, TRMT2A, GPR183, ZNF451, CCR1, FYCO1, EPS15, PSD4, FAM76A, HPDL, HNRNPR, GNL3, PLS1, ZNF568, ACP2, COL21A1, PSME1, TGFBR3, ITSN2, ZNF595, H2BC9, IFITM3, NMRK1, WNT6, IGSF10, HERC3, TASP1, NID1, OTX1, H1-4, FABP7, ARRDC1, VNN2, A4GALT, PITRM1, USP10, RBMXL1, HAUS8, KATNA1, MAP4K2, HLA-G, IFT88, OSGEPL1, PLEKHG6, MTMR1, GHR, MORC4, BIN2, GAREM1, ZNF676, USP47, ZNF704, STKLD1, CAT, VPS35, MAGOH, COPZ1, FKBP9, MIXL1, ACTR6, FOLR1, SERINC2, HSD17B10, NCOA6, L3MBTL2, ACER2, GCN1, GCSH, TRIP11, PLK5, MBNL3, SWAP70, KLHL42, RPRML, SPDYC, SCFD2, PEBP4, ADGRE5, ZNF562, HS3ST6, RASSF3, ZNRF1, STAG1, SEPTIN11, PPP1R13L, HILPDA, CAV1, RREB1, FURIN, KRT19, CTNND1, KCNJ6, LAMA5, TRIM9, CBX4, GGCX, GSTM5, CSRP1, DHRS7B, ERP27, TMEM150A, COLEC12, MLIP, ATP7B, PTK2, POLR2F, AMN, SH3YL1, RPS15A, ZFYVE19, SNX18, HOXC9, CCR3, MRPS35, NUDT14, SEC22B, CCDC32, C10orf71, WARS2, PARP2, TENM3, RNF207, CASTOR1, DHTKD1, GPR146, COMMD8, POLR1C, RAP2C, ATP6V0A4, PDSS2, ARF5, ZNF331, ATP2C2, ITFG2, GATA3, YAP1, CNOT6L, TANGO6, EEFSEC, TRAM2, ARID5B, LSM12, CENPX, EEF2K, IFT38, SFMBT1, CHM, ZNF560, PEBP1, AQP3, ZNF782, EXOC6, HSDL2, GXYLT1, RRM2, C19orf67, RHOBTB2, CCR7, CDH18, PRPS2, RAD51C, SLC2A14, MRI1, TFAP2C, P2RY14, DIS3L2, PLEKHM3, ELP4, RPS6KA5, ADAMTS6, PRKRIP1, MGST3, KREMEN1, FIGNL1, EDEM2, TMPRSS13, EMC1, PRC1, KREMEN2, GOPC, EPN3, LMX1B, TMEM44, POLD3, MYLK3, ABCB9, GJA5, ALDH4A1, CRYBG2, CDC42BPA, RCL1, MYCN, L2HGDH, TMEM120A, ZNF124, NHSL3, ZNF800, PIP5K1C, CHST12, RPL13A, SBNO1, IRX4, ZDHHC18, EFHD1, OR5P3, FLAD1, ZNF468, MTAP, PLEKHH3, PPARD, C19orf18, MRPL40, SSBP3, DDI2, NOP14, TBC1D2, IRAK2, PMEL, MYO9B, NPL, ERMP1, NCOR2, NKX3-1, CRLF1, SEC22A, MCM9, PPIL6, TMEM43, MBD2, FANCE, CAPN7, MAN2A2, MNX1, OVCH2, RPIA, MYO1E, NLE1, ZNFX1, UBE4B, ACOX1, ZNF217, NEIL3, DMD, TGFBR2, DYNLL2, CRAT, RANBP9, IRX2, TENT2, PXN, TLE3, LMF2, PHF11, MDM2, CPNE1, SLC22A11, MT-ND4, MOGS, ASH1L, TMEM62, RASA1, SERPINF1, KCNH5, SASS6, OLA1, INSYN2A, ZNF880, MAP7D2, MT-CO3, MMS22L, IL6, CEP112, FAM89A, PIWIL4, MED15, EPHX4, ZNF175, EGFR, HMOX1, TAPT1, NOL10, PCCB, BLCAP, ST3GAL6, RASSF7, ARHGAP31, CNGB1, ISYNA1, ZNG1A, NCF2, PIK3C2G, TRERF1, ZNF407, SPG21, TRIM33, REV3L, NEK9, METTL8, OR2F1, ACACA, TBL2, NCOA1, FBLN2, PTGDS, MRLN, BTBD10, STAT2, FAM9C, CREB3L2, FAP, NCKAP5L, FOXK2, CEPT1, ZNF732, CDK2, CA12, PTPRE, IL2RB, INSIG1, LZIC, ARHGAP32, TEAD4, PIP4P1, SAMD8, SACK1B, LGALS8, TLK1, WEE1, TMEM245, KLRC1, LRCH4, EZH2, CLN5, LGR4, TRPC1, TRAPPC9, CCDC116, HEBP2, MRPL52, DECR1, RPL21, ERMARD, CARF, DUSP14, H1-3, PAX4, RASGRF1, ROGDI, STXBP5, MKRN3, RNF149, TNKS2, SLCO4A1, SUZ12, KLF10, MAGEB16, WDR76, C1orf174, PDZD2, PHAF1, HERC5, VAV1, ITGB4, ZFX, TJP3, ADAM15, SP3, ZNF506, ANKIB1, XPA, SH2D4A, RRP7A, NOXRED1, FOXRED2, CLMP, CRYL1, RAB11FIP4, RTTN, NBPF20, FBXO4, CBX3, CLMB, CASQ1, PLEKHN1, SLC5A6, GNB1L, ELF4, MAB21L3, URI1, AKNAD1, REEP1, TEAD1, KLHL22, ISOC1, RPS10-NUDT3, LRP2, EDNRB, EEA1, DHODH, URB2, ERO1A, DSC1, ARPC1B, MRPS18B, SNAPC1, FRYL, GAA, CATSPERD, ARHGAP10, ZNF878, CHADL, RAB20, UBXN11, TMEM54, UBE2H, SMURF1, SLC7A6OS, CTNNBL1, TCF7L2, USP37, FARP2, SLC27A6, FAM50B, ANXA5, SYNE2, RPL13, RFK, AMZ1, CCSER1, EFCAB12, RAD52, MPP7, PHF13, TUBGCP5, CCDC122, MOB3A, ABCC5, ZNF436, ACAD9, D2HGDH, FUT3, SPOPL, THSD7A, SEMA6D, ACSF2, INTS4, BTBD2
